Source: Rummagene, which extracts columns of genes from supplementary tables. Genes are given as human symbols even where the study used another organism, and not in the table's order.

Genes (2296): NRG1, SLC22A1, STEAP4, ZNF483, SLC28A3, PRPF39, GBP2, CYBC1, PALLD, PCDH17, SLC43A2, TMEM91, LRP12, ACP2, SMC3, ZNF540, TDRD6, KDM8, NFATC4, UNC5B, DTNA, FUT2, ZNF488, CPS1, PAX8, ZNF397, RAB43, LURAP1L, CREB3, KLHDC7B, DEPTOR, PDE1C, MARCO, HMCN1, GALNT15, ZEB2, RASSF6, NEO1, CES3, CETN3, KRTCAP3, DNAJA1, FGF2, NCEH1, BST1, KLHL15, ZNF829, MYLK, TNFRSF10A, HECW2, PDE7B, OSTM1, CSRNP1, CAPN14, FYTTD1, SP140, OXTR, GDF9, PLAC1, SAA2, WDR45, EDN1, PLEKHM1, TNFRSF11A, TAB3, F3, CTSC, OMA1, WHRN, OLFML2A, TRNAU1AP, CAT, TICAM1, SMIM8, FABP3, CLDN1, PPIC, TUBA4A, STEEP1, TIMP2, PLA2G3, SNX15, TOP2A, PLK3, KRTAP5-1, ZNF471, SELPLG, CSF3, FYN, DESI2, TESK2, SCAMP1, CNFN, TSSK6, SPTSSA, GPR153, GJA5, CMTM3, SPTB, ATP6V0E1, HMOX2, DLC1, TRMT11, PDE10A, HRG, FN1, STON1, LAT2, BIRC5, HEPHL1, CCSAP, NARS2, CCDC33, TVP23C, HELZ2, SREBF1, RORB, SCEL, HLA-G, ABR, NUDT3, IKBKE, DNMT3B, AKR1B15, FCRLA, GJA9, DUT, GCNT1, GCSAM, CLGN, ADAMTS5, TGFBR1, NOCT, CMKLR2, PERM1, ATP5MJ, VSIG10L, XIRP2, GGCX, HPCAL4, PHETA2, KRTAP2-3, SLC35D2, GRK4, TMEM52B, SLC9A7, PER1, PCIF1, STX11, FGD2, EPHB3, EIF4EBP3, SLC44A2, NEURL1, PCK1, SLC5A1, CCDC77, EID2B, TRPM8, LIMS2, UPP1, OAS3, C4orf46, COL19A1, CXCL6, MUC1, GPR143, TRIML2, GPR39, TMT1A, CDK15, EHF, SPX, ZNF365, TUBE1, PIP4K2B, ITGB3BP, KIAA0319, TACSTD2, SPRN, NFYB, FBXO5, KREMEN1, PTMA, LDHD, ZNF738, CREB5, GPX7, RAB3A, CFAP418, NEXN, IL1RAPL1, RTN2, KRABD2, FTCDNL1, GPR137C, TNXB, TMEM209, ZBTB3, TRADD, SHC2, OARD1, SLC22A4, DNAJC30, KBTBD8, IVNS1ABP, CLDN6, PEG10, MMP28, LPAR5, COMMD9, RAB26, GCNA, GPER1, PARP2, FADS3, GOLGA7B, QRICH2, SLC26A11, H6PD, MAN2B1, ZNF132, REEP1, SYT12, CYSRT1, TIGD5, MEFV, ITGA7, JAK3, CCNA1, HINT3, H2AC15, MUC16, NRTN, TNFAIP1, ABCC9, PPP2R5B, TCAF2, SACK1B, EFNA1, SLC26A7, HDX, SLC43A1, EN1, ULBP2, THBS1, CNIH2, KCNK15, RFC4, MRTFA, ZBTB47, CHPF2, ZNF324B, SAMD9L, C6orf15, ETS1, CSF1R, RUMY3, GMIP, KPNA7, ALDH1A1, NR3C2, DNAH14, DIRAS1, YEATS4, LRRC20, CXXC5, EXOSC4, ZRANB3, H2AC13, TACC1, LRRIQ3, DLG4, FMO5, ADAMTS14, PIAS3, EPPK1, PLPP3, STK40, YIPF1, NIBAN2, SYTL2, PLB1, ITGB6, TAP2, MLIP, BET1, WDR81, P2RX7, JHY, CASP1, TTC23, UBXN11, TAF9B, SMOX, RELN, EGR1, ZNF846, FSCN1, PATL2, NLRP3, TCF21, POLG2, ATP6V0A1, FAT3, DNAJA4, KRT6B, CORO1A, C16orf86, LCP1, ZGRF1, BCAP29, FSCN2, SLC15A2, SLC26A1, JAG1, GLT8D2, ICAM5, ZDHHC11, TLR4, UBE2C, IL13RA2, ANKRD30B, CRYM, CCSER1, MCOLN1, ST8SIA4, PGCKA1, RABGAP1, SPINK5, CYP2J2, CTSB, FAM131B, NIPAL2, PPIG, WDR31, TTC6, SLC37A2, FZD8, CD82, STAT6, RNF138, SYNPO2L, OSMR, RFK, APH1B, FREM2, EPGN, TAAR1, FANCD2, C3AR1, THBS4, SLC31A2, BCL6, PDE2A, CTSD, SBF2, ZNF750, TATDN3, GLS2, WNT7B, PTHLH, GAB2, TLR5, C1QTNF1, KAT2B, PCDHA3, TBC1D2, RBM44, C6orf58, RPRD1B, TTC33, SOX7, JADE1, TLCD2, MFSD1, CYTH4, SIM1, TRUB1, NUP42, ELOVL2, FOXO3, MYL6, ZNF227, KIF18A, FPGT-TNNI3K, B3GNT5, UST, SBNO1, CHST5, ABAT, DEPDC4, PRMT6, ST18, SPINK6, C1orf210, ALPK2, PDK1, KCNJ14, CDK5R2, ARMC2, DCBLD2, SLC44A3, TNFRSF11B, KRT80, CFAP157, NAT16, PET117, MYO7A, CASP4, H2AC6, ANKS1B, RUSC2, ERVV-2, HABP4, RBM43, SPTBN5, ANKRA2, INHBB, ATP13A4, TEKTIP1, BAIAP3, ZNF507, MAP2K6, GBA1, TMEM117, EXOC6, TRIM46, SHARPIN, AP5Z1, PRPF38A, SLC51A, NFIB, SLC20A1, CYP1A1, SMC4, TMEM86A, NUDT7, LAMA1, SH3BGRL3, FAM3C, WNT10B, P3H3, TAPBPL, GJB2, GBGT1, GPR156, BCL2, SHOC1, KHDC1L, MEGF10, ADAM19, AKAP7, CEP57L1, C15orf62, FRMPD4, TREML2, KRT13, ZNF221, HLA-B, STYK1, SERPINB8, OSBPL5, METTL15, ADGRB2, TFCP2L1, RAB11FIP2, FAM222A, CCDC107, ZNF185, PC, CPAP, ANOS1, SLC37A1, XDH, ICAM1, POT1, SPPL2A, IL7R, CCDC102A, ANKRD2, ZNF404, COL13A1, H4C8, PAAF1, RCOR2, TMEM184A, ARHGAP19, WNT6, NUDT6, CCDC68, DOCK10, PCSK1, CLYBL, CHRDL1, SOAT1, ACAD11, MILR1, ADM2, UNC13D, COPG2, PSD3, BICDL2, LY96, TTYH3, MIS18A, B3GLCT, CCDC120, GBP1, ALDH6A1, SPDL1, GPR37L1, CCDC80, IL18R1, APOL2, IL33R, EME1, IARS2, STAC2, SCN9A, AMOTL2, TRIOBP, ANTXR2, RGS16, RGS20, GSN, PPP1R10, CXCL2, SASS6, FGF13, COL4A4, TREM1, CEPT1, OPRK1, MAB21L3, BGN, SKP2, SLC16A6, CCDC17, CSPG5, MTMR11, KRT9, MND1, IGFN1, MET, CCNE1, TPP1, CRYBG2, KIF26A, FOXO1, ZNF547, ALDH7A1, TLCD4, HAP1, GIPR, GJB4, MPHOSPH9, SULT1E1, APOL1, MAPK8IP2, IL1R2, ADGRG2, AXL, CYP4B1, ENC1, ZG16B, IQCN, FAM117B, ADPRH, NCOA5, STARD5, PAPOLA, SLC2A14, ITGA3, FGD3, ADAM8, ARL3, NR4A1, ENTPD3, DEK, MZT1, RAC3, PIP4K2C, GSTA4, FHAD1, HNRNPR, ARHGAP31, MANSC4, SH2D4A, IFI35, BEST3, OCLN, AMMECR1, KCNJ15, FAM167B, CCL22, STX1A, SUSD5, SEPSECS, C19orf18, UNC5CL, CYBRD1, MRPL24, FAM90A1, IPMK, VTCN1, LEMD1, NNT, ANKRD44, CCN1, PLA2G15, ITGA10, VGLL3, EMC10, SLC16A8, WDR82, INPP1, PDLIM2, PTCH1, GPR75, MICALL1, BACH2, CD59, SCAI, MB21D2, ZMYND12, IQGAP2, APOBEC3C, LZTFL1, ADSS2, CALHM5, WTIP, NDUFA5, SLPI, GLP2R, RNF144A, CDCP1, SPATA31H1, P4HA2, DCHS2, SCNN1G, PRR19, MXI1, SRGAP3, CTH, TSC22D3, COX6B2, TXNRD3, CLN6, TFB1M, DCP2, IL1B, ADAMTSL1, BBS2, CCDC88A, HNRNPDL, BORCS8, GDPGP1, GRB10, CHI3L2, LRRC7, PDK4, CCNG1, TRAK2, ANXA8L1, CHST6, GPSM1, KCNJ12, MRPL11, GCA, DEPP1, CFAP69, TNFRSF21, RTN4, P4HB, OGDHL, NCDN, PEX6, HIRIP3, ST6GALNAC3, SAMD4A, DCAKD, KRT14, TRAPPC3L, KLHL9, PLA2G6, IMPG2, ITGB4, ALS2CL, AEN, CLTB, VIM, KCNS2, LIN7C, PTPRC, NUAK2, HAO1, SLC25A27, NIPAL1, NPM3, H2BC21, IGFBP3, CCDC163, NECAB1, CCDC142, NT5E, PTPRU, THNSL1, FZD4, B3GNT7, COQ8A, WNT11, PCDH9, ANXA3, CAPN3, GREB1L, MAD2L1, DEPDC1, MSH5, DNAJB2, OPTN, ST3GAL1, COL24A1, B2M, TMEM171, LZTS3, GATAD2B, CFAP44, WNT9A, ARRDC3, SH2D2A, IL2RG, BCL2L1, PHTF1, MFAP2, DPH6, LCN2, WDR17, CEBPB, SLC46A3, SLITRK6, SLC7A5, SLC38A12, AVEN, VCAN, DSG3, TLCD1, SLC16A10, IGFBP7, ZNF790, CLDN16, PADI3, PTGS2, H2BC11, PIGM, LAMA3, STAP2, RIPK1, CFI, KIF5C, MELTF, ZNF684, GADD45A, SLC9A9, LGALS1, DLEU7, PDE3A, GCLC, PLXNA3, MLXIPL, SPRR2D, CCR1, IL6R, KDM4D, ALDH3B2, ZBTB8B, CERCAM, ZDHHC12, ATP2C2, VGLL1, SORCS3, TUBAL3, WNT2B, SMN1, ALDH5A1, ELAPOR1, SPRR2E, ZNF714, FSAF1, RETREG1, MINDY3, SP4, PON2, KLF9, ANP32E, DAB2, RASSF5, MFSD12, LSAMP, ZNF416, CTDSPL2, TEX19, WFDC3, FLVCR1, TMEM61, OLAH, TIGD1, ZBTB8A, TLR2, REN, ARHGEF19, KCNAB1, ZNF678, FRS3, ITGBL1, B3GNT3, LEPROT, EFHD1, MYH14, TMEM128, LAMB3, HERC6, SYDE1, ANGPTL4, KIF11, ARHGEF2, CCNG2, MSRB3, TMC6, AHNAK2, NLRP10, RBMS3, TENT5A, N4BP2L1, VPS36, DSC2, PCDHB14, MB, SOX15, SAMD9, GDF15, STX3, PDGFA, INSC, CALCRL, DBNL, BANK1, FAM76A, GLMP, CCL5, ANKRD13A, PLXNB3, AKR1C1, FBLN1, NEU1, DOCK11, DOCK2, TMEM187, ATP13A2, LRRC8C, MYCT1, CXCL16, PAPPA2, ALAS1, TGFA, IL21R, NMNAT2, FUT3, NMNAT3, PLPPR5, ONECUT2, TRIM16, SH3TC1, PLLP, TMEM256, SLC16A4, CRYAB, SLC22A5, CXXC1, NETO2, COL6A2, PPP1R3F, PODNL1, AKR1C3, SECTM1, ZNF737, KRT19, TBC1D15, ZNF594, OSGIN1, GPR132, SCN1B, PARPBP, PTTG1IP, TENM2, CHAC1, QSOX2, SSTR3, PBX1, LHX1, RFX2, EHD1, HBEGF, DYNLT4, HECTD3, MANSC1, ZFP37, BHLHE40, SHC4, PEX39, RFESD, ESD, CA8, OLR1, HPDL, RNF207, BANP, EREG, IAH1, CHST2, TMEM62, BTBD19, ZNF717, PPP1R1B, PRKRA, MAP7D2, ZBTB16, SIDT1, GLYATL2, SLC16A2, CDC42EP4, PTGFR, TLN2, NKX3-1, IBTK, MYO16, IGSF1, RMDN2, IFT140, PRSS23, TM6SF1, AMY2B, TYMP, ACTBL2, ABHD8, EPPIN, NFAM1, CYLD, NLRC3, GALNT7, CEP152, FRMD5, SERPINB7, PAEP, ISG20, PALM3, ELOVL3, MAPRE2, FTH1, PLEC, FAT4, MAOA, HSD11B1L, IGF2R, PAPSS2, ANKRD1, TTC7B, AMZ1, PLAUR, PDIK1L, MYOF, MCM8, RPL36A, ACTL10, IFITM1, NUCKS1, KRT34, C16orf95, CRYBG3, ARL17B, PRICKLE2, SYNC, ZP3, ART3, SLC10A5, SLC6A17, AQP1, KCNB2, CFAP96, ANG, TPM1, MMUT, NUSAP1, FAM174B, PPBP, MSL2, PKHD1, RAET1G, C19orf33, SDC4, EAF2, CORO7, LIG3, GALNT6, PIGK, USP21, S100A3, GFM1, YOD1, MELK, KBTBD7, PPIF, CHIC2, DISP2, TM4SF19, TIGD4, KRT6A, GP1BA, TBC1D5, DOK3, INHA, CDH2, SESN2, CTSV, SLC6A6, NDRG2, SLC16A13, OLFM4, KCNJ11, SPIN4, C3orf52, SLC34A3, SPRED3, FBLL1, ABL2, ALX3, LAMA2, SNAI1, PBXIP1, RYR3, ZMYND15, LAMC2, PAIP2B, ORMDL2, KCNC3, ATP8A1, C3orf18, HYAL4, CD83, CASZ1, PKD1L2, ENTREP1, FDXACB1, WNT8B, ATOH7, GRIK2, SLC6A14, KDM4C, PLEKHN1, SERPINB2, ASIC1, ZNF880, GAD1, CLDN7, DUSP9, CXCR4, PDF, KIAA1217, ST3GAL5, ZNF620, AFG2A, DNAJC27, IL20, AIFM3, RNF223, NMU, ROBO4, WFDC2, IL33, ZNF302, KRT86, PCNP, NFATC2, H2BC12, PWWP3B, VSIG10, FRMD4B, ZNF25, TRAF1, FLRT1, TEF, KLHL11, NCAPD2, SPATA4, WDR1, DHODH, NMT2, ZNF480, ADARB1, RAMP1, CCDC102B, ZNF804A, DNAJC28, TRANK1, RUMY1, SIAE, FAM184A, PEX11B, MYH15, DUSP3, RBM24, PPP1R15A, GNG11, KRT23, ALOX5AP, SLC7A7, KIF15, CFAP95, CHRNB2, TNFRSF10D, LCLAT1, CHGB, FGFBP1, ELP4, ZNF786, BIN2, DNAH5, BMP4, MAPKBP1, ZBTB12, KRT15, JUND, TRPV3, NHLRC2, AASDH, MMP7, TXLNB, SPMIP4, SLC39A13, CCL20, H1-2, C5orf46, PAN2, TLCD3A, TLR6, MDH1, ADGRV1, NOAZFP, SRRM3, DLG2, ARSK, KCNK6, ASIC3, ALG10B, CD34, RAPGEFL1, ATF2, INAFM1, RGS2, CDH5, SLC4A4, TNFAIP3, CHPF, MFSD2A, ACTN1, FOSL1, MISP, TNFSF15, TYRP1, SALL2, CCDC57, RAB24, INTS2, SDSL, PPP1CC, SQOR, PSG5, PLAAT3, ETNK2, ZFHX2, NFIA, GALNS, CNOT6L, RETSAT, VPS18, PPARD, EPHA7, ZNF189, TMEM42, GCAT, PXDNL, ACBD7, SLC35F2, GKAP1, TTC32, ZNF70, TRIM47, HAS2, KLHL24, CFAP58, LMOD3, C1S, GEMIN7, STOML1, SCG5, PPP1R12C, UGT1A6, SH2D3C, CFTR, NTRK2, ARL14, TPPP3, RNF168, ECI2, ARHGAP33, IMPACT, OR10S1, MSC, SIK1, PLXND1, NUBPL, BTC, CYP4F3, TSPOAP1, SLC25A20, TMOD1, ZNF268, NOS3, ADRA1B, STAT5A, MAN2B2, PDGFB, NEURL1B, DOK7, RUFY4, GPRIN3, TMEM59L, TAS1R3, C1QTNF2, CNN3, CARMIL2, MTX3, GRN, DCDC2B, TMPPE, SUSD4, DUSP19, ZDHHC16, BCAS4, SPARC, DIO2, SERPINB1, C5, MACROD1, SPAG1, TUB, DMBX1, INPP5J, MYOM3, GYS1, DYNC1I1, NUF2, TMEM156, ACP7, KMO, IGIP, SERPINB10, TMA16, SPATA13, ZNF425, TSPAN10, SESN1, SPATA2L, PCCA, CCND3, ATP8B3, CYB561D2, PDZK1IP1, RIGI, AJUBA, MTFR2, NR2F1, PAPPA, B3GALT6, PCOLCE, CCM2, ADAMTSL3, SYT17, KCTD21, ZBED2, SUSD1, ACTRT3, SYCE2, S1PR1, TMEM143, IFNAR1, NTAQ1, MDFI, CAMK4, CALML5, GPRASP1, BMAL1, ITPKC, KLHDC2, BEND6, DOCK8, CEACAM1, TLNRD1, NABP1, HMGB2, IL6ST, NRCAM, ATF5, CUBN, ADGRE1, VAV3, CYB5R1, POP1, BLTP3A, OBI1, FERMT1, ILDR1, ZNF613, SLC67A1, SPNS2, CCDC81, ADAMTS1, DNM3, RRM2, RHOD, DLK2, RDM1, PLK2, FLNB, ZNF222, SCARF2, SPOCD1, CDH26, ZNFX1, CKS2, OAT, FERRY3, PSORS1C1, PLA2G7, TSLP, LSR, RNF122, SUSD2, FGF11, PLA2G4C, P3H4, FST, POLR3C, A2ML1, PIWIL2, SAA1, INAVA, STC1, FBXL15, ALX4, GRPR, H4C15, GRHL3, ITGAV, ROPN1, CKS1B, KNL1, PCDHAC1, RBM15, ABHD5, ADARB2, SNX5, C1QL1, BEST1, CCDC74B, DUSP14, ITGB3, CHEK2, PTMS, LRRC75B, ABLIM2, ARL4C, SEMA6B, TSPAN8, ST6GALNAC5, ZNF724, PDIA2, TLR3, H2BC5, RAET1L, KCNMB4, TMT1B, NIF3L1, PI15, TMEM40, SLC6A9, ACTR6, TMEM92, ZNF600, MAGIX, KDR, DNAAF3, RRAD, ESCO1, MAPK4, ART4, DHRS3, PRR22, PHEX, PTPRS, CST6, TSTD1, SLC35F3, LSM4, C4BPB, KLHL5, KLF6, AOX1, POLR3H, SLC52A3, HPGD, FCMR, ADGRF1, ADSS1, POC1B, DAW1, ABCD1, DYNLL2, ZNF652, SLC35F1, LMAN2L, DNAJB12, ZNF333, ME3, NECAP2, LNPEP, SERPINE1, NLGN1, NT5M, CXXC4, MED15, GLIPR1, DBN1, IL17RA, DDIAS, PHF7, SENP1, KBTBD6, ADAMTS6, AGA, CA11, SUSD6, NXPH3, MYH9, IL36B, RFTN1, MYB, RNFT1, SPINK1, CLDND2, PTGER2, TMEM220, OIP5, TM4SF1, ZUP1, HYDIN, SERPINB5, VIP, BMERB1, PIR, SALL4, PLK4, SCN3B, DLL3, SNTA1, KRT18, PLEKHA6, RPS27L, ZNF775, CDON, SEL1L3, TLE2, TRMT61A, SH3RF1, PRUNE2, ASF1A, S100P, PLCH1, TNS4, RAB33B, NLGN2, USP43, CDH3, FBXO10, ATAD5, SLC2A13, HYAL1, HR, HPS1, TTK, CXCL1, CLDN4, ERICH5, KIF22, ADAMTS9, LMO2, MSANTD3, GPR63, HS3ST5, ATP6V0A4, MTRFR, TNFSF13, SH3RF3, CTNS, DPM3, FKBP1B, MSRB1, FBXO32, IPO7, CD22, VPS37D, GBP3, RMP64, EMP1, JADE3, SPAG5, SAXO4, TSPAN14, PHLDA2, NGF, FASTKD5, SFXN5, SHISA2, MRAP2, FBXO43, KLK10, FLNA, C8orf58, RAB9B, DKK3, HPCA, AGER, TLR1, PRKAR2B, RTL9, DLGAP5, RUNX1, LRRC8D, CHRNA10, MMP11, AKNAD1, FBXO36, IL23A, B3GALNT1, BAMBI, ARMC5, CAPNS2, HRH1, CNKSR3, DKK1, SHPRH, ERRFI1, VRK1, IFT81, PALM2AKAP2, SUCLA2, ACSL3, HOMER3, CYP1B1, FLNC, EME2, ZFP57, LRP10, CHCHD10, ZNF280C, EPHX4, PSKH1, BNC2, ESM1, HM13, CHMP6, PGAP1, PDGFD, FAM25A, ZBTB21, LANCL3, SYTL1, SEMA3A, EPDR1, PTPN21, UCN2, ADAMTSL5, RERG, EPHB6, GSDMC, ZNF107, MST1, PXN, ZNF519, ARHGEF28, GSG1, CYGB, SRPK3, PARP16, C11orf52, WNT5B, SYT16, TMEM88, NFKBIZ, EPB41L4B, PIK3R1, CDK1, BUB1B, NUDT8, NEK2, HAS3, TMEM178A, KIAA0513, NID1, CA9, PROS1, ZFP3, IGSF10, NUDT21, CEP68, MMP13, SLC22A16, CCNB2, NTNG1, SCRG1, ODAPH, INHBA, INTS5, ITGA2, CNGB1, MX1, TBC1D9, DPY19L2, B4GALT7, IGFLR1, CLIP1, S100A10, LYPD3, LAD1, C1RL, PLD5, MAPT, TFPI, PGM5, PLCL2, KIF21B, TGDS, MT1X, FAM124A, JUN, TJP3, COXFA4L3, CNKSR2, KRT16, SYK, EXPH5, CYP24A1, ARRDC4, UVSSA, FBN1, BIRC3, TBX6, SPA17, SMPD1, NAV3, CDK2AP1, SNX24, SLC66A1, NECTIN4, EIF1B, GBP6, CGN, SLC7A11, OSGEPL1, LRRN4, MFNG, UGCG, TMEM132A, C6orf132, FBLN2, DHDDS, HSD11B1, TSGA10, TMEM106A, TNIP3, HTR1D, CBR4, CADM4, NWD2, PTGER4, PRKN, ADGRG3, GPNMB, TP53I3, RCCD1, C11orf86, MGAT4B, NEDD4, ZNF426, SLC35C1, ZMYM3, ODAD1, OCEL1, FNDC4, PDLIM7, COMMD10, FAM111B, GRAMD1C, LYST, ADAP2, KCTD11, VTA1, CCDC85A, IL36RN, LIMA1, CHFR, FAM76B, BOK, IL24, TIGAR, TGM4, CHST10, CARMIL3, MAFG, MAOB, PCDH12, CD163L1, IL12A, RAET1E, LHX4, ALDOC, ENOX1, ZXDA, ZNF782, SLC1A4, FHL1, CCT6B, FKRP, MAP3K12, UPK1B, ZNF117, MALL, CD274, MAF, KRT8, F8A1, THSD7A, MROH6, RGS12, TMEM102, CIT, ZP4, ACVR1C, MYEOV, IRAG1, ABCA13, CPA4, ABCA10, MGAT4A, GUCA1B, ATP2A1, IL6, FRMD6, NFKBIE, PGBD5, CHST3, SETDB1, TMEM52, LAYN, PRRG2, KIF2C, CLDN8, PTPRB, APOBEC3H, VXN, SNRPG, CENPC, OPN1SW, LIN9, IL4R, SQSTM1, ATL1, MICOS10-NBL1, CDK8, HHIPL2, IRF1, MUCL3, LONRF3, MYL9, MAP1B, CEP290, H4C5, LIPH, RSBN1, RNF150, SLC41A2, SPP1, MFAP5, CDKN1A, LPL, CHRNA9, PRKCA, MYPN, SLFN5, ANXA2, HCFC1R1, MUC6, ADGRG1, CFDP1, PCDHA4, CLDN9, SEMA5A, SCNN1D, GFUS, NAGK, PBK, C3orf80, LIF, ZNF66, FBXW10B, CARD9, ALG10, COL17A1, PHF23, ATP6V1D, PLOD2, KLF4, MR1, MIGA1, CDHR5, KSR1, GAB3, ADAMTSL4, COXFA4L2, IDUA, H4C16, GEMIN2, MITF, LYPD1, FNBP4, LACC1, SLC2A6, SLC38A7, CDS2, ABHD16B, MXRA8, EIF5, TCERG1, EFNB3, LCORL, PTP4A3, RGS18, STK17B, MARK3, GUCY1A1, FAM131C, PLA2G4A, IFIT3, CDC42EP2, CCND1, TNFSF18, ATP6V0D2, CHAD, SLC36A1, TJP2, G6PD, POPDC1, IL1R1, TMEM200A, SPHK1, ZNF449, PKD2, VILL, TOX2, PDE4D, KLHL8, VPS9D1, CENPH, THBD, TP53INP1, SMIM22, PRRT1, SNRNP48, PAOX, SDHAF4, COL5A3, SMPDL3A, TUBB3, CSF2, DYSF, BEST2, RNF5, WIPF3, CCDC25, TNF, CXCL3, HMGN5, EFNB2, KCNK5, TTLL7, COMMD5, RAD54L, SRRM1, PDE9A, RAD21, NRIP3, MYOZ1, CD70, LRRC8A, L1CAM, SMCO4, CATSPER1, CCNJL, EPHA2, TLE6, PLCZ1, TMSB4X, HTRA1, S100A9, MPZ, PARM1, MVP, PRTG, PEA15, KLHDC9, LANCL1, SACK1H, CD164L2, DAPP1, SDCBP2, CDS1, CCDC28A, TAF1A, TADA1, RPA3, FAM228B, PLP2, CLSTN2, CXCL8, MANEAL, PTK6, ZMYM1, TRNP1, MRC2, ADAM28, PRSS22, AMIGO2, ACSM3, RTN4RL1, TMEM231, SMIM20, SPDEF, HDAC5, KCNAB3, SYTL5, PDLIM4, EPHA10, SPATA6L, CD207, PIGQ, SFSWAP, RND3, NAALADL2, MAFK, STAT4, RYR2, SDK1, ZCCHC24, FSTL3, KRT6C, CLCF1, PVR, AMDHD2, RUMY4, TWIST1, CLCN7, ANKZF1, SLC35F6, THOC6, PSAP, ZNF704, FKBP5, CCDC34, CFAP91, CCN2, SESN3, ZNF273, HOXA6, HYAL3, SLC27A4, H3C6, NEDD9, MATN2, IFITM10, CCDC7, RAD52, CCDC9B, TMEM175, TERT, CA14, MYD88, CALR, ARHGAP42, MTTP, ASTN1, SORCS1, RGS4, GMPR, PARP8, RHOT1, RNF144B, MST1R, CRACDL, ZPLD1, KICS2, PABPC4L, SIRPB2, DUSP8, GRAMD2A, LANCL2, FBXW7, TMEM64, QSOX1, JOSD2, MEAK7, ARMC12, RCAN1, RAB28, ACTC1, TES, HS3ST1, BSPRY, SEC61A1, BUB1, GPR176, VIPR2, AMPD3, ADIRF, TCTN3, MCEE, CD177, C18orf54, PARP12, LRP1B, SLAMF9, H3C10, FAIM, CRIP2, PCDHGB2, P2RX4, PIGN, ETAA1, SYT1, ZNF841, PKD1L1, TENT5C, C1orf74, CCDC74A, SDHD, ZC3H6, SRSF4, DDIT4, FICD, TGFB1I1, DMBT1, PRDM1, CA2, PANX1, TOGARAM2, ADGRF4, PLAG1, PTPRO, CTSS, TRPM2, SORCS2, MSI2, SYCE3, AGTR1, CFAP300, SLITRK4, HSD17B6, CEP44, KLHL21, PEAR1, RTN4RL2, TET1, RAB3B, SPOCK2, COPZ1, ODC1, C10orf67, ZNF432, RBMS2, RINL, JMJD4, RFLNA, C1orf116, FJX1, NANP, PANX2, ASB5, CIART, FURIN, GAS2L3, KCNQ3, CXCL11, LYPLA1, PLAU, MAB21L4, HMOX1, DAPK3, MIB1, CERS4, TNFRSF12A, TUFT1, FHL2, BCAR1, ADGRE2, ACTMAP, PTPRZ1, SIRT3, LYG2, AK7, SLCO4C1, SEMA6C, KRT17, TGFBR2, PPARA, FLRT2, PPARGC1A, TRMO, RASSF7, FES, IL1A, CCDC71, RUNX2, TRIM17, LHFPL6, RAB8B, OXNAD1, DLX2, ADAM12, MAGT1, SCD5, SPEF1, TAGLN3, TMEM255A, MXD3, NDUFS3, SEMA7A, TSPAN7, APOBEC3G, CLXN, ZSWIM4, CCNA2, SLC23A3, DPP4, LIAS, NIPSNAP2, CLCN4, SLC18B1, CAND1, C1QTNF12, PLEKHG4B, PKIB, MAP2, KRT7, LAPTM5, TNKS, IQCE, CLPSL2, HDAC9, OSBPL8, SLC20A2, RORC, CRISPLD1, KIAA1549L, BPNT2, RCAN2, CCDC28B, TNK1, AMT, CLK1, RBL2, NBEA, ZBTB18, VPS37B, TNFRSF9, UCP2, PI3, DAGLA, RAD9B, SLC10A3, ZNF75A, CCDC154, MICU3, HLA-F, TNC, ZSCAN2, PPP1R16B, SPATA17, PCSK4, TNFSF8, PMEPA1, GDA, MTIF2, PLEKHG1, CCDC149, APC2, NIBAN1, PIK3CG, ZNF599, ATP6V0D1, IRAK2, PDCD1LG2, LHPP, PAK3, MMP3, PRKAG2, NHLRC1, P3H2, PTTG1, ATP2B1, NCF2, FGFBP3, MEX3A, MNS1, ANXA10, GPRC5A, R3HCC1, ITGA1, KCNK13, NIPSNAP3B, CILK1, DDIT3, SERPINA5, DBP, SUCLG2, RUMY2, KIF14, TDRD7, DNAJC6, PID1, PLBD2, HAUS4, SLC30A3, BBC3, RELB, DHRS7, TNS1, NRIP2, STK39, PPIH, TAGAP, TRPM6, CHD5, CBS, MMP20, RMND5B, ANK2, CNNM2, VMP1, PLCB4, PCDH7, NALCN, EXOC3L1, CORO1C, SLC7A2, INSIG1, UPK2, IL32, TMEM217, IL11, CD53, ATP6V1B1, MCF2L2, ITGAM, SOBP, CDH1, MTPAP, SLC2A3, MUC7, IER5L, INPP4B, RHOC, PAQR8, CNN2, RASGRP3, C14orf93, VNN1, CENPW
Column: 41588_2025_2197_MOESM3_ESM.xlsx-Supplementary_Table_2-Unnamed_8

Genes (161): LIPH, GRAMD2B, IL1RAP, SCUBE3, MBTPS2, C2CD4A, ACTR2, TMEM245, KRT16, SAA2, CD69, LMO4, RHOV, PDGFB, BAIAP3, HOXB6, ADAM8, GFPT2, IRF9, PIK3IP1, GCNT1, IL32, MATN2, ITGB6, HMOX1, PI3, S1PR5, PTGS2, EBI3, CDHR1, KDM4C, TBC1D9, TMEM171, MPZL2, SGK1, NID2, TIMP2, PADI2, AMMECR1, POLD3, SRM, CHRM3, AQP3, KRT23, SHISAL1, AK4, CRABP2, COL16A1, ZZZ3, VAMP2, SMIM13, COL9A3, OLFM4, PRR5L, MTSS1, H1-0, ABI3BP, WNT7A, SLC2A3, AXL, COX6B2, LVRN, IL4I1, EMILIN3, PM20D2, USP1, RAB27A, PLEKHA3, PLA2G4C, ARFGAP2, CFL2, TNFSF18, HMGA2, NMNAT2, SERPINB7, MN1, ABTB2, HEPHL1, UNC5B, MMP28, SAMD4A, CDA, ALPP, CYP2W1, PRODH, C19orf12, CPA4, BMP2, SLC2A6, HEG1, MGAT3, CTSV, BMP3, UMAD1, APCDD1L, TUBB2A, COL5A2, COL13A1, GGT1, F3, STAMBPL1, TNFRSF14, PTP4A3, FHDC1, KRT14, SUSD2, ARPC5, WNT6, MARCKS, CDH4, SLC3A1, ITGB8, SERPINB2, SESN3, IFI44L, MREG, PLAU, ZBED2, TGM1, DAB2, CHP2, KLF12, CYP24A1, MAP2K4, F2R, CLDN16, SEMA7A, CCDC9B, UNC13D, CRIP2, RPL3L, S100A9, KRT17, FST, NCF2, TGFB2, TPPP3, DKK1, CDKN1A, DBT, GPX3, MICALL2, TMEM87A, HAP1, FBLN2, GSN, FAM43A, NT5E, HES2, MGLL, COL7A1, DDAH1, EBAG9, AFAP1L1, DENND11, CXCL1, CLGN, FAM110A, FLVCR2, LAPTM5, LIMA1
Column: 41588_2025_2197_MOESM3_ESM.xlsx-Supplementary_Table_2-Unnamed_12

Genes (51): NR5A2, AMMECR1, TRIML2, PPARA, PTX3, LOX, NEK1, CLDN16, ALPG, PAPSS2, IL32, BLTP3A, SLC18B1, TGFBR1, LAMB4, DRAM1, SAA1, OAT, GLUD1, LHFPL6, MUC4, TFEC, PIK3R1, CILK1, CDS1, PI3, IFI6, SNX5, CFL2, S100A9, ALDH1A3, DHRS3, COL5A2, COPZ1, SEMA5A, XAF1, SOX6, CCNA1, SLC22A31, CDH3, TNFSF18, FSCN1, IPO7, PCDH18, CXCL1, DESI2, SLC16A9, INHBB, A2ML1, LYN, KDM4C
Column: 41588_2025_2197_MOESM3_ESM.xlsx-Supplementary_Table_2-Unnamed_16

Genes (5): IFI6, IFI27, XAF1, NOG, KDM4C
Column: 41588_2025_2197_MOESM3_ESM.xlsx-Supplementary_Table_2-Unnamed_20

Genes (561): SON, FUS, SEC61A1, SSR4, HNRNPA2B1, A2M, DNAJA3, NOP56, FAU, RPS13, PRKDC, ITPR3, TOMM22, RPL23A, TYMP, RPL12, RBM25, ACTC1, RPL27, FAF2, CPSF7, UQCRC2, TPM1, HSP90AA1, RBM14, HNRNPF, SAFB, KRT16, OCIAD2, ATP5F1C, EMC4, RRBP1, PKM, ANXA2, HNRNPA3, XRCC5, KRT1, HNRNPM, PFN1, KHDRBS1, TUBA1C, NOC2L, EEF1B2, S100A6, RPL35A, PPIA, MICOS13, SUPT16H, MYL9, NCOA5, DDX50, TAP2, HNRNPC, CMSS1, DDX39A, UFL1, KRT13, SMC4, RPL34, MPO, PPP1R12A, SPATS2L, RAI14, CTNND1, BPIFB1, FLG, ATP5F1A, HMBOX1, TRA2B, A1BG, ENO1, HIGD1A, SBSN, CFL1, CHD4, CAVIN3, TMEM126A, DDX54, TMED10, MYH9, RPL14, PTGES, RPS11, SRRM2, HP, KRT2, SNRNP200, PABPC4, TAF15, VDAC3, KRT17, VDAC2, DDOST, RPL22, CTSG, ACTN1, RPLP2, KRT3, RPL36A, SAMM50, RPN2, NCBP1, EPHA2, NOM1, SERPINC1, MATR3, RAB10, ATP5F1B, MYL6B, SLC25A5, TOP1, KRT7, PPP1CA, DSP, DSC1, TOP2A, PURA, BCLAF1, MYL6, WDR75, RPL6, STRBP, NDUFA13, RPL19, EEF1A1, LBR, AHNAK, RPL13A, DDX52, CSTA, YWHAQ, RPS12, RPS3, SPCS3, MYH10, ACTBL2, NUCLEOLIN, PRPF19, ILF3, SRSF11, IGLL5, HSP90AB1, RAN, PIGR, PNN, PPIG, H1-10, NDUFA5, AHSG, GLYR1, RPS25, BRIX1, SNRNP70, RPL36AL, H2AC11, ATP5PO, S100A9, H2BC11, TUBA3E, SLC25A24, SFXN1, DDX18, HADHB, DDX5, KPNA2, RPS14, TUBA4A, MYBBP1A, SPECC1L, YWHAZ, RPS17, KRT19, SRRM1, LMNA, SNRPD3, RPL37A, NDUFB5, LRRFIP2, CAP1, ARGLU1, NIFK, RPS4X, STT3A, RPL31, ACTN4, MTCH2, CHTOP, RPS16, RPS26, RRP12, TMOD3, SERPINB1, TOMM7, STT3B, KPRP, FLII, CCDC137, RPF2, HNRNPH2, TPM2, LCP1, SAFB2, TXN, PCBP2, COPA, SMARCA4, NUMA1, SEC63, VDAC1, HNRNPH1, RPL15, KRT78, RPL11, TTR, ANXA3, SLC25A11, ZC3H18, SERBP1, KRT6B, HP1BP3, KRT6A, MYH11, RPL32, RBM17, C4A, RPS5, CHCHD3, RPS27A, ORM1, DKC1, SEC11A, SERPINA1, TRRAP, KCTD3, EFTUD2, RPL10, PGD, DDX24, ANXA1, NOLC1, RPS28, PGK1, RPS8, RPL24, SMARCA5, DYNLL1, DDX23, FTSJ3, LIMA1, HNRNPR, MSH6, ERLIN2, HBB, DDX17, CAPZB, PCBP1, KRT5, NDUFB4, SHMT1, ATAD3B, SNU13, APOOL, VIM, KRT18, RUVBL2, VARS1, PIP, SLC25A22, XRCC6, NONO, HK1, PDS5A, TUBB, HNRNPH3, RAC2, RIF1, H3C1, RPS3A, H1-3, RPL21, HNRNPU, TMEM33, OXA1L, LTF, MYH7B, HPX, NPM1, MGST3, SLC25A13, MPRIP, H2AZ1, KRT9, RPL18A, B2M, KRT77, RPL7, ACIN1, YTHDC1, PDCD11, SCD, NAT10, CLU, SF3B1, ITIH4, DNAJC11, H4C1, MGST1, CAV1, RPS2, PPP1CB, CAVIN1, KRT72, SLC25A12, H1-5, KRT10, PUM3, TPM3, H2AX, IQGAP1, SRSF1, RPL18, BLMH, APOA2, SLC25A3, EIF4G1, CPT1A, AUP1, MMP9, GCN1, CASP14, TECR, RUVBL1, RPL29, SF3B3, FGB, S100A8, HBA1, HSPA1A, RPL37, SHKBP1, RPL8, SPTBN1, FMR1, SRSF2, ERH, RPL17, RPS15A, REXO4, SPTAN1, ATP13A1, AFG3L2, RPS19, MSN, PRP4K, MYO1B, TUBA1B, PGAM5, RPLP1, RPS7, TALDO1, GAPDH, THRAP3, SRSF10, TRA2A, MYL12B, TUBB4B, GAR1, DHX9, LCN1, SRSF9, SRSF3, ACTB, ACTG1, TPI1, RPS23, ALB, RRS1, RPL36, SSR1, GPI, LMO7, CST3, RPL23, HNRNPA0, POTEF, LAMB3, S100A11, TIMM50, NOP9, C3, RPL9, TRIP12, GTPBP4, TSPO, KRT14, RPS18, RPS9, IMMT, TUBB3, RAB35, FGG, LGALS7, HRNR, CFB, MYO5B, AZGP1, SYNCRIP, GRN, RACK1, NOC3L, ABCD3, TIMMDC1, RPL10A, FLG2, TOMM40, PRPF8, ATAD3A, LYZ, SERPINH1, RPS20, CALR, GRHL2, KPNB1, MT-CO2, RPS24, CTSL, PPP1CC, RPL38, RPL13, APOA1, LRPPRC, CRISP3, RPSA, SAP18, HSD17B12, UBTF, HNRNPK, ALDOA, HEATR1, PTBP1, EEF1G, RPLP0, CCDC47, H2BC12, RBM39, PDS5B, NDUFS3, IGF2BP2, CTSD, FGA, UBA52, ERLIN1, DDX3X, RPL28, TPM4, PLEC, CANX, RMDN3, RPL7A, PABPC1, FAM120A, SLC2A1, RBMX, H2AC4, SF3B2, AGPAT5, DHX15, MYL12A, RPS6, MSH2, PSIP1, CEBPZ, DHCR7, TUBB6, NOP58, NDUFA9, RPL35, LUZP1, RPL5, PRPF40A, MAGT1, SNRPB, DCD, SLC25A6, SPCS2, SLC25A4, TKT, PRDX2, ATP2A2, NDUFA10, NDUFA6, JUP, NCLN, RPL4, CYC1, RNPS1, RCC1, SERPINB3, ELANE, RPN1, DDX21, HSPA5, DEK, SLC25A1, TF, NOP2, YME1L1, MYO1C, DYNC1H1, MYH14, RPS15, FLNA, EIF2AK2, U2SURP, H3-3A, RPL30, FRAS1, PRPF38B, KRT8, PGAM1, RPS27, ELAVL1, C19orf53, RPL26, UQCRC1, HSPB1, RALY, HSPD1, RPS10, S100A7, TMCO1, CSTB, HNRNPA1, CAPZA1, H1-1, GSN, HSPA8, TOP2B, SSRP1, THBS1, ELOVL1, H1-2, YWHAB, EZR, PRPF6, LMNB1, SOAT1, SRSF7, H1-4, FBL, NIP7, ACSL3, RPL27A, RPL3, CMAS, LACRT, MTX2, RSL1D1, CEP295, ILF2, EIF4A3
Column: 41588_2025_2197_MOESM3_ESM.xlsx-Supplementary_Table_4-Unnamed_4; 41588_2025_2197_MOESM21_ESM.xlsx-Extended_Data_Fig_7a-CTSL_vs_IgG_SUM149_shKDM4C_20_no_Dox

Paper: PMC12165855 (part 2 of 4)
